Paper: PMC9778946
Source: Rummagene, which extracts columns of genes from supplementary tables. Genes are given as human symbols even where the study used another organism, and not in the table's order.

Column: ijms-23-15659.nxml--Target_Gene; ijms-23-15659.nxml--Representative_Transcript
Caption: or causality may be drawn from miR-200c target genes’ binding sites, as listed in **Table 1**  Predicted consequential pairing of target regions in the transcript and miR-200c-3pENSG00000134001ENSG00000104365ENSG00000177606ENSG00000128052ENSG00000197442ENSG00000121879ENSG00000124181ENSG00000113575ENSG00000127314ENSG00000108443ENSG00000112715ENSG00000170027
Genes (12): EIF2S1, IKBKB, JUN, KDR, MAP3K5, PIK3CA, PLCG1, PPP2CA, RAP1B, RPS6KB1, VEGFA, YWHAG
